Paper: PMC6036301
Gene lists read by software from the paper's tables and supplementary files (Rummagene). Names were converted to human gene symbols, whatever the organism studied; row order is not kept.

Column: fphys-09-00763.nxml--Cytokine
Caption: Table **1**  Regulation of key chemokines and cytokines in atherosclerosis and physical activityCCL2/MCP-1CCL5CX3CL1IFN- γIL-10IL-1bIL-2IL-4IL-5IL-6TGF-bTNF-α
Genes (7): IL10, IL4, CCL5, CX3CL1, IL2, IL5, IL6
